Paper: PMC12574159
Source: Rummagene, which extracts columns of genes from supplementary tables. Genes are given as human symbols even where the study used another organism, and not in the table's order.

Column: 13578_2025_1489_MOESM2_ESM.docx-0-Name
Genes (7): EAF2, PTEN, PISD, ERBB3, KLLN, BACC1, WWC1
